Gene lists read by software from the paper's tables and supplementary files (Rummagene). Names were converted to human gene symbols, whatever the organism studied; row order is not kept.

Genes (61): ABCA4 ADGRV1 AGBL5 AIPL1 ARL6 BBS12 BBS7 CEP290 CERKL CFAP418 CLCC1 CLN5 CNGA1 CNGA3 CNGB1 CNGB3 CNNM4 CRB1 CRX EYS FAM161A GNAT1 GRK1 GRM6 GUCY2D IMPG2 KCNV2 LCA5 LRIT3 LRP5 MERTK MFSD8 MYO7A NDP NMNAT1 NR2E3 NYX OPA1 PCARE PDE6A PDE6B PDE6C PDE6H PNPLA6 POC1B POMGNT1 PROM1 PRPF31 RDH12 RHO RP1 RPE65 RPGR RPGRIP1 SDCCAG8 SLC6A6 SPATA7 TTC8 TTLL5 TULP1 USH2A
Column: 41525_2025_488_MOESM2_ESM.xlsx-Sheet1-Unnamed_4

Genes (22): ABCA4 AGBL5 CNNM4 EYS GNAT1 GUCY2D LCA5 LRP5 MERTK MYO7A NDP NYX PDE6B PDE6C PNPLA6 POC1B POMGNT1 PRPF31 RDH12 RPE65 SLC6A6 TULP1
Column: 41525_2025_488_MOESM3_ESM.xlsx-Sheet1-Unnamed_2

Genes (15): ABCA4 ACER3 ARHGAP29 B3GALT2 CFHR5 CRB1 DENND1B EVI5 F3 GAB2 KCNT2 MYO7A TENM4 WNT11 ZNF281
Column: 41525_2025_488_MOESM4_ESM.xlsx-Sheet1-Unnamed_1

Paper: PMC11968986
